Paper: PMC5179188
Gene lists read by software from the paper's tables and supplementary files (Rummagene). Names were converted to human gene symbols, whatever the organism studied; row order is not kept.

Column: ijmm-39-01-0081.nxml--Gene
Caption: be downregulated. The top 20 DEGs according to the probability value are listed in **Table III**  Top 20 DEGsSOSTIGJBGLAPELK2APDEFA4SFRP4PRTN3CTSGELANEAZU1IGLL5GP1BBCIDECIGLL1DEFA1BMPOHEMGNRNASE3RNASE2WIF1
Genes (7): CTSG, DEFA4, GAPDH, JCHAIN, PRTN3, SFRP4, SOST

Column: ijmm-39-01-0081.nxml--Symbol
Genes (19): AZU1, BGLAP, CIDEC, CTSG, DEFA1B, DEFA4, ELANE, GP1BB, HEMGN, IGLL1, IGLL5, JCHAIN, MPO, PRTN3, RNASE2, RNASE3, SFRP4, SOST, WIF1
